Paper: PMC12125905
Source: Rummagene, which extracts columns of genes from supplementary tables. Genes are given as human symbols even where the study used another organism, and not in the table's order.

Column: 40364_2025_Article_788.nxml-Table_2-HDAC
Genes (6): HDAC1, HDAC2, HDAC5, HDAC6, HDAC8, HDAC9

Column: 40364_2025_Article_788.nxml-Table_3-Category
Genes (21): CBX3, EZH2, KDM2A, KDM2B, KDM4A, KDM4B, KDM4C, KDM5A, KDM5C, KDM6A, KDM6B, KMT2A, KMT5B, PRMT1, PRMT2, PRMT3, PRMT5, PRMT6, RIOX2, SETD7, SETDB1
